Paper: PMC8234728
Gene lists read by software from the paper's tables and supplementary files (Rummagene). Names were converted to human gene symbols, whatever the organism studied; row order is not kept.

Column: 12864_2021_7790_MOESM3_ESM.xlsx-sdMedian_NIMEB2-ENSG00000114374
Caption: the reject rate at 20% for the training data, for a final detection of 4**3**  Additional file 3 The details for differentially expressed transcripts for different species data. The biological functions of the uniquely detected significant genes between SFMEB and the other two methods
Genes (145): A2M, ACADVL, ACTB, ADGRB1, ADGRV1, AHRR, ARC, ARSB, ATP6V0C, ATP6V1C1, B2M, B4GAT1, BAG1, BAIAP3, BEX4, BSCL2, C1R, C1S, C3, CARNS1, CBARP, CCNI, CD163, CD59, CD63, CDKN2D, CELF1, CELF5, CEMIP, CES4A, CHD3, CHGB, CKMT1A, CKMT1B, COX7C, COXFA4, CSNK1A1L, CST1, CTXN1, DDN, DDX3X, DGKZ, DISP2, DNAJA1, DNAJB5, DPP8, DZANK1, EIF3C, EIF3CL, ETNK1, FAU, GABARAPL2, GABRA4, GDE1, GNAL, GNL3L, GOLGA6A, GOLGA6B, GOLGA6D, GOLGA6L9, GOLGA8F, GOLGA8G, GPRASP1, GPX4, GSN, GSTP1, HAP1, HBB, HMGCS1, ICAM5, IFITM1, IGF2, IGSF5, IMPACT, IRAG1, ITPR1, KCNQ2, LGI4, LRP4, LYNX1, MT1A, MYL6, NAA11, NDRG1, NDRG3, NDUFA13, NEFM, NGRN, NOMO3, NR4A1, NUDT4, OAZ1, PCSK2, PDXK, PEDS1-UBE2V1, PENK, PGK1, PHACTR1, PKD1, PLAAT3, POLR2L, PPIP5K1, PRDX2, PRUNE2, PTPRS, R3HDM4, RASD1, RASGEF1A, RASGRP1, RND2, RPL19, RPL27, RPL30, RPL36, RPS23, SCN8A, SEZ6, SIRPA, SIRPG, SLC14A1, SLC1A3, SLC24A2, SLC2A14, SLC32A1, SRGAP3, SSR1, STOM, SUMO3, SYNM, TERF2IP, TESPA1, TOLLIP, TRIM32, TRIM35, TSC22D1, TUBA1B, TUFM, TUSC3, UBA52, UBE2V1, UBXN6, USP6, VIM, VWF, ZCCHC12

Column: 12864_2021_7790_MOESM3_ESM.xlsx-sdSCBN_NIMEB2-ENSG00000114374
Genes (148): A2M, ACADVL, ACTB, ADGRB1, AHRR, ARC, ARMCX3, ATP5MC2, ATP6V0C, B2M, BAIAP3, BEX4, BSCL2, C1R, C1S, C3, CBARP, CD163, CD59, CD63, CDKN2D, CELF1, CELF5, CEMIP, CES4A, CHD3, CHGB, CIRBP, CKMT1A, CKMT1B, CNDP1, COL5A3, COXFA4, CST1, CTXN1, DDN, DDX3X, DENND3, DGKZ, DISP2, DNAJA1, DPP8, DZANK1, DZIP1, EIF3C, ELK1, ENTPD6, ETNK1, FARSA, FAU, FOXH1, GNL3L, GOLGA6L9, GOLGA8F, GOLGA8G, GOLM1, GPRASP1, GPX4, HBB, HMGCS1, IDI1, IFITM1, IGF2, IGSF5, IMPACT, IRAG1, KCNN1, KCTD12, LGI3, LRP4, LTBP3, LYNX1, MAOB, MRFAP1, MT1A, MYL6, MYOM2, NACA, NAP1L3, NDRG1, NDRG3, NDUFA13, NDUFAB1, NDUFB11, NEFM, NGRN, NOMO3, NR4A1, OAZ1, OPTN, PCSK2, PDXK, PDZD2, PEDS1-UBE2V1, PENK, PGK1, PKD1, PLAAT3, PMP2, PNMA2, POLR2A, POLR2L, PRDX2, PRUNE2, PTPRS, QDPR, RAB11B, RAB5B, RASD1, RASGRP1, RPL19, RPL30, RPL36, RPS2, RPS20, SAP18, SCN8A, SERF2, SERPING1, SEZ6, SIRPA, SIRPG, SLC14A1, SLC1A3, SLC24A2, SLC2A14, SLC44A2, SLCO1A2, SNTA1, SOD1, SPRYD3, SUMO3, SYNM, TESPA1, TOLLIP, TPP1, TSC22D1, TUBA1B, TUFM, TUSC3, UBA52, UBE2V1, UBXN6, USP6, VIM, VWF, WIF1, ZNF358

Column: 12864_2021_7790_MOESM2_ESM.xlsx-sdDESeq_NIMEB2-ENSG00000177553
Caption: overlapping genes and analyse the rest of genes detected by each method as the **2**  Additional file 2 The details for differentially expressed transcripts for same species data. The biological functions of the uniquely detected significant genes between SFMEB and the other five methods
Genes (113): ABT1, ACADS, ACTG2, ADIRF, ADORA1, AKIRIN2, ANXA1, ANXA5, ANXA6, ATF1, ATF6, CAD, CCNC, CDH12, CDX1, CEP120, CFHR3, CIP2A, COL9A1, COPS4, CRACR2A, CSGALNACT2, DCST2, DENND5A, DNAJC10, DOK1, DPP6, ECM2, EIF2B4, ELAPOR1, EMP1, FAM162B, FAM43B, FAM78B, FOXP1, FYRD1, GDAP1, GFPT1, GPR141, GTF3C2, GTPBP2, HADHB, HSD17B4, HTR3E, IFI44, IFT70A, IMP4, IP6K2, KLRG2, LAMB3, LAMP3, LDHA, LMOD2, LY96, MAB21L4, MAP4, MAPDA, MARCHF9, MEN1, MTHFD1, MUL1, NADK2, NAPEPLD, NFIL3, OPN3, ORC3, OSTC, P2RY13, PGAM1, PIWIL2, PLEKHA5, PLPP1, PPM1L, PUS10, RAB39A, RARS2, REEP5, RNASE3, RNF13, RNF17, ROPN1B, RPF2, RTP3, SCARA5, SCUBE2, SEC22C, SERPINA11, SGO2, SIX3, SLC9B2, SNTG1, SNX15, SPTBN1, ST3GAL6, STRIP1, TAS2R50, TCL1B, TDRD6, THADA, TLE4, TNFSF11, TRERF1, TRIM22, TRIM38, TRIM9, UBR1, UPP1, USP4, VMA22, WDR86, ZNF316, ZNF322, ZNF425

Column: 12864_2021_7790_MOESM2_ESM.xlsx-sdHTN_NIMEB2-ENSG00000204624
Genes (123): ABT1, ACTG2, ADORA1, AKIRIN2, ANXA1, ANXA5, ANXA6, ARL5A, ATF6, CAD, CCNC, CDH12, CDX1, CEP120, CFHR3, CIP2A, COL9A1, COPS4, DCST2, DNAJC10, DOK1, DPP6, EIF2B4, ELAPOR1, ERLEC1, FAM162B, FAM43B, FAM78B, FMN2, FOXP1, FRMD4B, GABRB1, GDAP1, GFPT1, GPR141, GPR15, GRID2IP, GTF3C2, GTPBP2, HADHB, HAUS3, HNRNPDL, HSD17B4, HTR3E, HYCC2, IARS2, IFI44, IFT70A, IMP4, IP6K2, KCNA2, KCNMB1, KCNQ5, KDELR2, KLRG2, LAMB3, LAMP3, LMOD2, LY96, MAB21L4, MAGOH, MAP4, METAP1D, MIX23, MUL1, NADK2, NAPEPLD, NUP43, OPN3, OPTC, ORC3, OSTC, P2RY13, PCYOX1L, PIWIL2, PKD1L1, PLPP1, PPIL6, PPM1L, PRPF38B, PSRC1, PTX3, PUS10, RARRES2, RARS2, RBM24, REEP5, RMP64, RNF13, RNGTT, ROPN1B, RPF2, RTP3, RUFY1, SCARA5, SEC13, SEC22C, SGIP1, SGO2, SIX3, SLC36A3, SLC49A3, SLC9B2, SNTG1, SORCS2, SPTBN1, ST3GAL6, STRIP1, TADA2B, TDRD6, THADA, TLE4, TRERF1, TRIM38, UPP1, USP4, VMA22, WDR17, WDR86, ZNF316, ZNF322, ZNF425, ZNF707

Column: 12864_2021_7790_MOESM2_ESM.xlsx-sdNOISeq_NIMEB2-ENSG00000116299
Genes (109): ACD, AKIRIN2, ALPK2, ANKRD13B, ANXA1, APCDD1L, ATF6, ATP6V0C, B9D2, BCL2L1, CAD, CARMIL2, CCNC, CD300A, CEP120, COG1, CRACR2A, CSGALNACT2, CYBC1, DCST2, DENND1C, DENND5A, DNAJA2, DOK1, DPP6, EIF2B4, EMP1, FAM162B, FAM43B, FAM78B, FECH, FOXP1, FYRD1, GDAP1, GNAS, GPR141, GTF3C2, GTPBP2, HADHB, HELZ2, HOXB1, HSD17B4, HTR3E, IARS2, IFI44, IFT70A, IMP4, IP6K2, KDELR2, KLRG2, LAMP3, LMOD2, LY96, MAP4, MAPDA, MCHR1, MEN1, MTHFD1, MTNAP1, MUL1, MYH7B, MYL12A, NADK2, NAPEPLD, NELFCD, NFIL3, OPTC, ORC3, OSTC, PARP6, PITPNM3, PLPP1, PRPF8, PSME3, PUS10, RNASE3, RNF121, RNF13, RNF17, RPAIN, RSAD1, RTP3, RTTN, RUFY1, SCARA5, SCUBE2, SEC22C, SERPINA11, SGO2, SIX3, SLC38A10, SNX15, SPTBN1, ST3GAL6, TAS2R50, TCL1B, TDRD6, TEFM, TGIF1, TLCD1, TMEM161A, TNFSF11, TRERF1, TRIM9, TUBB4A, TXNDC17, USP4, WDR86, ZNF425

Column: 12864_2021_7790_MOESM2_ESM.xlsx-sdedgeR_NIMEB2-ENSG00000204624
Genes (121): ABT1, ACTG2, ADORA1, AKIRIN2, ANXA1, ANXA5, ANXA6, ARL5A, ATF6, CAD, CCNC, CDH12, CDX1, CEP120, CFHR3, CIP2A, COPS4, COQ8A, CSGALNACT2, CYLC2, DCST2, DDAH1, DNAJC10, DOK1, DPP6, ECM2, EIF2B4, ELAPOR1, FAM162B, FAM43B, FAM78B, FMN2, FOXP1, FRMD4B, GABRB1, GAS1, GDAP1, GFPT1, GOLGA1, GPR141, GPR15, GRID2IP, GTF3C2, GTPBP2, HADHB, HAUS3, HSD17B4, HTR3E, IARS2, IFI44, IFT70A, IMP4, IP6K2, KCNA2, KCNMB1, KCNQ5, KDELR2, KLRG2, LAMB3, LAMP3, LMOD2, LY96, MAB21L4, MAGOH, MAP4, METAP1D, MUL1, NADK2, NAPEPLD, NFIL3, OPN3, OPTC, ORC3, OSTC, OTUD1, P2RY13, PCYOX1L, PFKP, PIWIL2, PKD1L1, PLPP1, PPIL6, PPM1L, PRPF38B, PTX3, PUS10, RARS2, RBM24, RNF13, RNGTT, ROPN1B, RTP3, RUFY1, SCARA5, SEC13, SEC22C, SGIP1, SGO2, SIX3, SLC36A3, SLC49A3, SLC9B2, SNX17, SORCS2, SPTBN1, ST3GAL6, STRIP1, TADA2B, TDRD6, THADA, TLE4, TRERF1, TRIM38, UPP1, USP4, WDR17, WDR86, ZNF316, ZNF322, ZNF425, ZNF707

Column: 12864_2021_7790_MOESM2_ESM.xlsx-sdLibSize_NIMEB2-ENSG00000176022
Genes (127): ABT1, ACTG2, ACTL6B, ADGRB3, ADORA1, AKIRIN2, ANXA5, ANXA6, ATF6, BEND4, CAD, CCDC191, CCM2, CCNC, CD200, CDH12, CDX1, CENPQ, CEP120, CFHR3, CHPF2, CIP2A, COL9A1, COLQ, COPS4, DCST2, DISP3, DLD, DNAJC10, DOK1, DPP6, EFCC1, EIF2B4, ELAPOR1, ERLEC1, F2RL1, FAM162B, FAM43B, FAM78B, FMN2, FOXP1, FRMD4B, GABRB1, GABRG1, GFPT1, GIGYF2, GIMAP4, GPR141, GTF3C2, GTPBP2, HADHB, HAUS3, HNRNPDL, HSD17B4, HYCC2, IARS2, IFI44, IFT70A, IMP4, IP6K2, KBTBD8, KDELR2, KLRG2, LAMB3, LAMP3, LMOD2, MAB21L4, MAP4, MCCC1, MIX23, MRPL2, MTARC1, MTMR7, MUL1, NADK2, NAPEPLD, NFYC, NR3C2, NUP43, OPN3, OPTC, ORC3, OSTC, P2RY13, PDE6B, PIWIL2, PKD1L1, PLPP1, PPIL6, PPM1L, PSRC1, PUS10, RARRES2, RARS2, REEP5, RMP64, RNF13, ROPN1B, RPF2, RRAGD, RTP3, RUFY1, SCARA5, SEC22C, SGO2, SIX3, SLC9B2, SNTG1, SPTBN1, SST, ST3GAL6, STK17B, STRIP1, TDRD6, THADA, TNIP1, TRERF1, TRIM38, TRPC3, UPP1, USP4, VMA22, WDR86, ZDHHC18, ZNF316, ZNF398, ZNF425
